Paper: PMC9133587 (part 1 of 3)
Source: Rummagene, which extracts columns of genes from supplementary tables. Genes are given as human symbols even where the study used another organism, and not in the table's order.

Column: mmc2.xlsx-cluster_8-names
Caption: small subset of cells starting at 80 days and increases over time (Figure 1B; **Table S1**)  Table S1. Gene expression of EPCAM+ cells
Genes (199): RPL12 TSPAN13 DMBT1 ERBB3 OLA1 RPS2 TKT HINT1 EPCAM AGR2 DBI PRR13 MTTP SLC39A5 ATP5F1B TOB1 MT-CO2 PPA1 HMGCS2 RPL37 GATA6 KRT8 HSD17B2 PRR15L STARD10 SULT1E1 ATP5MC3 VIL1 ATP1A1 DNPH1 ANPEP CDH1 MCRIP2 RPS14 LSR RPL41 PRSS8 FXYD3 TMEM45B IGFBP2 CXADR RPS3A ANXA2 GJB1 ARID3A LGALS4 CCL25 MT-CO1 MPC2 TXN TECR CLDN4 RPL13 HDHD3 CRYL1 SLC25A5 ST14 RPS3 RPS18 GSTA1 CDX1 MT-CO3 S100A10 GIPC2 KRT18 CDH17 ETFB HEBP1 CCNG1 MT1E MT-ND4 GAPDH AGR3 LGALS2 RPS21 RAMP1 SMIM24 DDT SPINT2 GATM TSTD1 AKAP1 PHGR1 RACK1 PCBD1 SUCLG1 URAD PDLIM1 FTL COX7C LTA4H AHCY GPR160 CYB5A ONECUT2 RAB25 HSPE1 HPN EPHX2 COX5B FABP1 C19orf33 EEF1B2 PKP3 COX5A DHRS11 MT2A CLU GCHFR CDC50B CLIC1 ALDH1A1 NDRG1 RPL11 SMIM22 TSPAN8 CLDN3 RPL3 RPL14 APOA1 SOX9 TMEM141 HMGA1 GMDS LGALS3 KLF5 MISP SH3YL1 CKB CPS1 CHPT1 RPL29 MGST2 VDAC1 GSTP1 SLC44A3 RPS9 KRTCAP3 ELF3 DSP HNF4A RPL36 RPL39 RPS12 SPINT1 RBM47 RPL28 SLC39A14 GSTO1 USH1C ETHE1 CD9 TMEM256 GATA4 SUCLG2 S100A16 MT1F CYSTM1 REEP6 OAT SPINK1 DDC AMN ECH1 S100A14 DSG2 PERP MPST HSD17B11 AP1M2 CLDN7 RPS24 CLDN15 ATP5IF1 CYP2W1 CENPV RPL7A MT1G RPL8 HSPD1 OCIAD2 ANXA4 PLP2 GCNT1 MGST1 MAPK13 LAD1 KRT19 IMPDH2 CBLC TPD52 CDX2 ANXA13 RPS6 MT-ND1 MT1X AGPAT2 MAL2 SERPINB6

Column: mmc2.xlsx-cluster_9-names
Caption: small subset of cells starting at 80 days and increases over time (Figure 1B; **Table S1**)  Table S1. Gene expression of EPCAM+ cells
Genes (198): PPP1R16A MISP ANXA2 CEBPA GUK1 SPINK1 TPT1 SLC7A7 SLC26A3 KRT8 MAMDC4 DNPH1 CPS1 GPX4 TMEM256 TMEM141 GSTP1 RPL36A CHPT1 AIG1 APOA4 ACY3 TECR PLLP ANXA13 CHP2 MGST1 NHERF1 ARID3A CDX1 EPCAM CALM1 GCHFR BTNL3 CDH17 FBXO2 HEBP1 SELENOP RPS20 ESPN MALL MUC13 CD164 USH1C PLAC8 CDHR5 ASS1 MGST2 SUCLG1 CFI RARRES1 SAT2 GIPC2 DHRS11 PRSS8 COX7C RAB17 PHGR1 SLC5A12 S100A10 CYSTM1 AGR3 ETHE1 SLC39A4 PBLD IL32 FBP1 AGPAT2 FOLH1 FCGRT F10 LPGAT1 CLDN4 EPHX2 CRYL1 GSTA1 MST1 RAB25 SLC37A4 REEP6 TSPAN13 CES2 ATP1B3 ATP1A1 TMBIM6 ID2 CIDEB MPC2 UGT2A3 RBP2 CLDN3 SLC6A19 TMEM37 FTH1 CLDN7 PSME1 ANXA4 GK PDLIM1 HPN ELF3 GPR160 SLC2A2 TMEM45B TMEM92 ACSL5 APOA1 AMN GNS APOC3 SLC40A1 QPRT GOLT1A TMEM176A C1QTNF12 CLIC1 SMIM22 CDS1 KRT18 HDHD3 SCT TTR LGALS2 ACE2 PRR15L LGALS3 DBI KLF5 ARPC1A EEF1B2 CTSB PERP VIL1 S100A14 FABP2 CTSH RPL36 OCIAD2 C19orf33 PON2 ANPEP OAT MAF ATOX1 SCP2 CTSA ATP5IF1 LGALS4 RPL41 NEU1 MTTP MPST CCNG1 HINT1 SLC39A5 BTNL8 DHRS7 MRPL23 SPINT2 CCL25 SAT1 GPD1 ASAH1 PRR13 SERPINA1 GSTO1 MME SPINT1 TDP2 CLU APOB SMIM24 KHK SLC15A1 SLC25A5 HADH ATP5F1E PRAP1 DGAT1 MEP1A PRSS3 CLRN3 FTL GSTK1 VAMP8 NR0B2 NPC2 TNFSF10 CST3 FAM3C ERICH4 CD68 RPS27L PEPD FABP1 SMLR1 SI HSD17B11

Column: mmc2.xlsx-cluster_19-Supplemental_Table_1
Caption: small subset of cells starting at 80 days and increases over time (Figure 1B; **Table S1**)  Table S1. Gene expression of EPCAM+ cells
Genes (197): RAP1GAP2 PCBP4 ELAPOR1 PERP ID1 PGAM2 APLP1 SCG2 COX4I1 COX7C RFX6 CUTA CAMK2N1 CLU PTPRF CAMK2B LRRFIP1 COX17 RIMBP2 STARD10 ICA1 BEX2 SSTR2 COX5A NKX2-2 MS4A8 ABCA5 AGR2 KRT19 BCAM RAB26 HEPACAM2 SCAMP5 GC COX8A SORBS2 KRT8 PROX1 RAB3B DPEP1 TSPAN13 COX7A2 MIEN1 PAM ROMO1 SCT SCAND1 ATP5F1E SPINT1 POLR2L LY6H LGALS4 TPST2 SCG3 RGS2 ERBB3 NEURL1 SEZ6L2 TLE5 TSTD1 PAX4 ERLN SYP ONECUT2 PLA2G12A DNAJC12 VTN NEUROD1 SHROOM3 CDHR5 GABARAPL2 STMN2 MT1F PPDPF KRT18 MAN1A1 GCNT1 TM4SF4 ASCL2 RASA4 CRYBA2 UCP2 GCH1 VWA5B2 MIF SCG5 CADM2 DDC SEC11C MPC2 FOXA1 IGFBP2 CDX2 P4HTM CLDN3 CDH17 RAB3C ETNK1 ATP6V0B C12orf75 TFF3 SERPINB1 NUDT14 F10 TMEM141 PKIB CYSTM1 RAB3IP OCIAD2 TUBA4A CADPS SERPINA1 HOPX QPCT CISD1 CACNA2D1 TOMM7 BEX1 ATP5IF1 QDPR GPR160 SPINK1 PCSK1N S100A10 CDC50B KCTD12 SNAP25 PKM GAD2 LLGL2 GTF2I INSM1 FKBP2 CLDN7 CALM1 TPH1 MLXIPL NPDC1 FXYD3 DSP ZKSCAN1 CLDN4 USH1C DEPP1 CHGA SMIM22 EPCAM CPE SMDT1 PCSK1 BBLN NDUFA3 TMEM61 AK1 UBB ELL2 CYB5A COXFA4L3 FOXA2 SYT13 TMEM59 SPINT2 A1CF PLP2 PFN2 TPD52 S100A6 PRDX5 PODXL2 TM4SF5 HINT1 EMC10 SSR4 PHGR1 SLC38A11 PCBD1 MAB21L4 TTR CST3 TUSC3 CNIH2 FLVCR1 PRXL2A ALDH1A1 RCAN3 CACNA1A CHGB CYP27A1 KIF12 FEV KCNH6 PTPRN2 KCNJ6 SCGN ARFGEF3 IDS AP1M2

Column: mmc3.xlsx-Sheet1-TABLE_1
Caption: down- or up-regulated in fetal and adult enteroids treated with DBZ (control versus DBZ; **Table S2**)  Table S2. Differential gene expression
Genes (602): MSANTD4 NELFA ILF2 CHAF1B AXL RRP8 MCM2 IKBIP ZDHHC14 ME2 SESN3 ZNF780B SIPA1L2 WNK2 ZNF793 TMEM91 YARS1 RRM2B GKAP1 DMKN HEATR4 ZNF808 ZNF638 SYT1 MEIS1 FBXO31 MTCL1 PTPRS DKK4 AP1S3 CCDC9B WDR91 PPM1M TIGAR ABHD10 TUBB6 NME1-NME2 CTSC PRPS1 MALT1 AGBL3 HSP90AB1 TSTD3P MELTF UBASH3B LRRN1 KLHL5 MOV10 CDK6 QKI CENPP PLA2G4B ECT2 COL4A2 FYRD1 ROBO2 C11orf65 WDR41 MSX2 MAST4 RNF32 SERPINB9 PRSS23 IFNE RFWD3 FSTL3 B4GALT6 TTLL10 MGA ZNF175 F2R CFAP298 NLN STRBP ITGA1 FANCM FYN FDXR DPYSL3 RGL4 DGCR8 COPRS TUBB CALD1 LYRM1 ITGB1BP1 IKZF4 SRGAP2C EYA4 SKIL HOMER1 CEP170 ATXN1L UROS PIP5K1C IFRD1 TLR5 DAPL1 CCT3 RARRES2 H3C13 VSIG10L AOPEP DNMT1 RFTN1 LAMA3 CLDN2 SLC1A4 PRH2 ARL17B HRH1 IER3 SPG7 NIM1K MYOT MAP9 RELL1 WWOX CUEDC1 CCDC192 SPC24 PIN4 FGF20 RANBP1 CLK1 PMEPA1 L1CAM CFAP276 SLC6A9 WNT11 IL10 TARS1 BACE2 TSPAN19 GLDC CDK5RAP2 CENPM ARAF CCN2 TGM2 MUS81 JCAD DAB2IP HOMER2 RHOV NOM1 THOC5 RPRD1A CFAP144 CCDC33 CAD TNFRSF10C CCND2 KIAA0040 CXCL6 MMP7 KRT7 SLC2A3 GSTO1 ANXA8 ZC3H8 DKK3 JUN PDLIM4 CAMK2A CEP83 C16orf46 MRPL3 FGFR2 PRMT7 BAMBI DNM1L MBNL1 ARL6IP4 EML3 POU1F1 FANCI THBS1 UBE2E2 PADI1 EPHB6 ABCC4 CYTIP TTC8 TEAD1 SESN1 SERF1B FRMD5 STMP1 UPRT GRIP1 LBH CTSB ARMC3 SSUH2 TRPV6 RSKR CYP24A1 PIGQ PLA2G4A PDGFB PIK3R2 CCNB1IP1 FAM135A HSP90AA1 MPND SLC2A1 NT5DC2 DCPS EDAR GCFC2 TSEN54 UPF3A NKIRAS1 URB1 PIEZO1 TUBA1B SERPINA3 SERPINA1 CDC7 NKD1 KRT80 SLC25A42 ARSJ RHOB KCNRG INPP4A KLK6 SLC35D4 ACTR10 SRPX2 AP2S1 LST1 PTPN12 FJX1 NAT10 SET NBPF3 MYCBP SAT1 DNAL4 ZNF830 SMYD2 MYBBP1A TSC22D1 ANKFY1 LUC7L3 SALL4 MICAL3 PHYHIPL METTL9 EMC7 DLG1 EDN1 FNBP4 TFB1M C7 TTBK2 FSIP1 PTPRB FKRP IDH3A NEK7 KDM5C SEMA3E SLC3A2 AP4S1 DCDC2 DEGS1 PARK7 SLC39A8 AK9 CFTR ERICH3 BAIAP2 PCSK6 CLK4 EVA1A NDFIP1 FGD3 STRA6 TANGO6 PRDM16 KRT15 DNAJC8 TCTN1 MAP4K4 PHKG1 COL18A1 AJUBA MAP1LC3B2 ASAP1 PPP5C ADARB1 TRAIP KRIT1 ANKRD1 GPC2 PPP2R5C GGA2 PSAT1 AMY1A VIM DCBLD2 USP45 ADGRL2 MTRR NFAT5 DYRK3 RHOBTB2 YAP1 MAX MRPL42 RASAL2 KIF15 KHDC4 CD83 CLPTM1L TOMM34 MTHFD2 PCLAF ELP5 PTBP2 TAS2R4 THAP6 LMNB2 AP1S2 PTK7 ASNS ZNF239 L3MBTL2 SGPL1 EBNA1BP2 ZNF337 COLGALT2 RGL1 OR2I1 CBX1 B3GALNT2 STMN1 FOSB ALG3 PTPN14 CUZD1 ZFP36L1 TXNRD3 GGCT SMAD7 ZNF611 NNMT KMT2A TUBA1A IFFO2 AFAP1 SCARB1 AKR1E2 TMEM63C FMO3 CYLD ADAM19 CDK11A GSTO2 GHRL NOC2L STC2 CNN3 HSPA4L NLE1 AHI1 GABRA2 COL4A1 RACGAP1 PFDN2 PDE10A PLK2 IGFBP3 HEXIM2 RNF43 EML5 COPS8 USP5 NCBP2 MT-ND3 PKD1 PON2 CXCL8 VPS37C APTX LYRM7 RPUSD3 ATP8A1 STAT5B MAP2 CTPS1 HSPA8 NUP107 TMA7 SOX5 PTMS BCS1L GCSH PXYLP1 ARAP2 HSD11B2 ZNF589 IARS1 REXO2 FAF1 ZC3H12A TMEM106C AXIN2 RNF166 AIG1 FKTN RNF227 LAMC1 ANAPC7 WDR77 GAMT FASTKD1 SAXO6 VCAN OLFM4 ADM RNF121 DOCK5 TYMS PITPNM1 FERMT1 LRPPRC PASK MRPS21 GALNT10 C18orf54 HSPA2 NFU1 KRABD3 DHRS4 ANKRD18B YBX3 ZNF625 IGFBP1 CLDND1 APIP CCN1 EIF5B TUBGCP5 INPPL1 MYEOV ANLN EMC4 PAQR3 CXCL2 POLR1C CLDN10 MRNIP PRKX FBXO22 SELENOT TRA2A MYG1 TUBA1C JAG1 ENTR1 PNPO KIAA0319L ANKRD23 ZFHX2 ZBTB38 SLX1B GPHRA MEX3A NOP56 CCND1 SLC25A45 MLF1 NDUFS7 CRBN MAP7D3 D2HGDH POGLUT2 NXN TIMM21 C9orf78 SEMA7A SLC5A6 TMEM87A SLC26A9 NABP1 AHNAK2 TFPI2 PIAS4 INTS10 SNRNP40 FBXO10 ARL4C MEIG1 STX2 APOL3 CACNA2D1 SLC28A3 KRT17 RBP1 TRIB1 SCG2 PHLDB1 SLF1 EHF LCA5 GEMIN7 TM7SF3 ENC1 FAAP20 RUFY3 RSL1D1 STX1A TNS4 SDCCAG8 NUP214 MRPL9 BASP1 SFI1 FURIN DNAI7 ADGRL3 AKAP12 SMG9 CTTNBP2 SLC7A5 KANSL1 IVNS1ABP KIFC3 AP3M2 FOSL1 POMGNT1 ERCC6 IGFBP7 NOC3L POLK DZIP1L NFE2L1 MMP1 HDAC2 LCAT TXNRD2 LAMB1 TBC1D16 EPHA4 TIMMDC1 USP4 TAC4 TAS2R3 UBL5 PTPRG XRCC4 BCAT1 XRCC3 FRAS1 PROX1 EIF5A TRMT1L TMEM132A ARHGAP18 PMS1 PPP1R10 RPP21 SLC24A5 LRRC8D PDHX RB1 LMLN OSTCP2 PHGDH CEP135 GARNL3 ADGRA3 DCP2 SYNGAP1 TGOLN2 ITGA9 SCN1A SMAD3 SCAMP5 HMGA2 LRP8 PMAIP1 AOX1 CTH TRIM37 UTP4 ANAPC4 ZNF532 METTL5 ARHGAP11A NFKBIE CDK4 HES4 RPS27A CEMIP2 UROD FGF2 ZRANB3

Column: mmc3.xlsx-Sheet1-Unnamed_1
Caption: down- or up-regulated in fetal and adult enteroids treated with DBZ (control versus DBZ; **Table S2**)  Table S2. Differential gene expression
Genes (728): ZHX2 SLC7A11 PHKG2 CSNK1G1 IPO7 TAS2R30 TSEN2 NFAT5 ARL14EP SLC16A4 SHISAL2A FTO SENP3 ABCC5 TASP1 ARL8B INPP1 LUC7L HERC2 EPHA2 ZNF875 GALC CATSPER2 NPIPB5 MYO5A HR TGFBI CCDC33 STRA6 U2AF1 VMP1 MON2 ATP6V1A SKIC3 QKI CCDC66 DHRS3 CLTB RBP1 IGFBP1 WNK2 FBLIM1 DTYMK NPIPB12 CA1 MSR1 TUBE1 NAA25 SRC EREG EIF4G3 SYT15 PSPH INTS8 PTPA MFGE8 ID1 SLC7A7 ZNF675 PIEZO1 CRIM1 AKAP12 L3MBTL1 PLK2 ITGA2 PICK1 CHRNA7 PPP2R2D ME2 SUPT20H BSDC1 IER3 GADD45B ZNF532 SERPINB5 MLH3 DNAJA4 LAMA5 EDN1 PARVA RANBP17 AAK1 GART HERC4 LOXL4 MTERF2 FSIP2 FERRY3 DYNC2H1 SPIN2A GRB10 ERRFI1 TNFRSF10B IGFBP7 ATF1 PIGL SLC2A3 PTPRM HLA-DQA1 CLASP2 ENC1 FKBP10 ANKMY1 SLC4A3 FBXO38 NPRL3 FREY1 RASAL2 DAB2 PROSER3 AP1S2 EHBP1 PLGLB1 SLC7A6OS SPG21 ITGAV DNAJB1 MTHFD1L RHBDF1 PLEKHH2 SUCLA2 CBR4 RND1 UQCC1 SAT1 IFFO2 TARS1 SLC38A1 F3 MXRA8 OBSCN BAMBI TGM2 MAP4K3 TOM1L2 IGFBP2 RHOB ARHGAP8 YARS2 TPH2 DECR1 MYL12B KHDC4 RARS1 ASAP1 LRRC8A EMCN RBP5 ITPRID2 HMGA1 TUSC3 LMO3 ZDHHC2 TTC27 GPX8 CUL9 BACE2 CDC42EP1 SLC35F2 VWDE SPACA6 CCDC88A ANO1 SAMD12 LRCH2 CACNA1F SLC35D4 SLC3A2 C2CD3 IGFBP3 SLC12A5 CHST15 LSMEM1 FLNA FTSJ1 CAPN10 EDAR MORC4 NKIRAS2 PITPNC1 UNC13D NXN NKRF TMEM63A PROCR SLC37A3 LAMC2 SMG5 RNF149 MXRA5 HOXA3 LEAP2 DKK4 ITGB6 SCAMP4 USHBP1 SERPINA5 PLK3 NKTR MTRF1L CHAC1 RAET1E GPRC5A NOTCH2NLA VLDLR CFTR DEPDC5 KLF12 RCSD1 SLC22A4 CUEDC1 PFAS OR2I1 PPP1R9A LRRN3 NGDN EPRS1 ATP2C1 CTSB PRH1 CAPRIN2 TNFRSF21 SERPINA3 SH2D4A FURIN IFT172 ZIC1 TOGARAM1 AP3M2 JMJD7 HSPG2 KLHL5 MISFA VIM SLC5A3 ASTN2 TRIP10 EML6 PPFIBP1 ACYP2 TMEM212 CLDN10 SNF8 ST3GAL1 FAM241A CLDND1 SLC7A5 ZMAT3 AKR1B15 MYDGF ATL2 XPR1 FAM149B1 EPHA1 SOX5 EFTUD2 NAB1 ZSCAN9 EPHB6 KRT80 ACSM2B AXL ZZEF1 PLOD3 MALT1 FBXW8 BZW2 HES1 STC2 PSAT1 ATP9A ODF2L FANCM C16orf46 PCSK7 WARS1 BCAT1 LAMC1 PMEPA1 TYW3 ASB3 DCBLD2 NRCAM RHBDF2 GASK1B ERICH3 CALR3 SKIL EFNB2 IARS1 SLC25A12 HOXA4 IL18 F2R HTN3 SLC7A1 WASHC3 ADCY3 STRADA LRRC69 KPNA5 SCML2 MED28 TUBB6 GTF2I LBH SLC25A37 MAPRE3 PRKACB RDH8 OR10G3 SEC61A2 MYEOV AKR7L CADM4 RTN4 ADM2 JAM2 ZNF821 ITGA3 ANKRD1 LGMN SPTBN2 C12orf76 EVA1A ANXA8 NABP1 PRSS1 HOOK3 FEZ2 SHMT2 CHAD GNPAT CBS HEXIM2 PLA2G7 GPR87 HAX1 RERG ITGB5 FBXL2 CD151 DNASE1 MYH15 ZACN CKMT2 CDK6 RAB34 GREB1L CALD1 TIMP2 ADAMTSL5 NKD2 EIF2S2 TSPAN33 GABRP EVI2B SHROOM4 TNFSF15 PTBP2 ENTPD3 SMYD3 PHTF1 SNX17 MAP4K4 CDH8 TRIM22 SIPA1L3 SLC12A8 MED20 NIT2 TNS4 AASDHPPT RALGAPB UFC1 KRT17 RPTOR PCNX2 MEGF11 MYCBPAP LEKR1 PADI1 DAP3 AGAP6 LRIG2 ADAMTS6 PVR FGD6 VEZT ATG7 OR6Y1 KLK10 NPIPB3 ORC6 DPY19L1 FFAR2 MRAP LITAF OPA1 OSBPL3 NHSL1 ARHGEF3 GCSH CFAP54 HAL MBNL2 MFAP5 NME1 NEK7 CXCL8 YARS1 SPRN ACTA2 AOPEP LRP8 IGF2BP2 MAPK8IP3 COPB2 L3MBTL3 CNIH3 CFLAR DKK3 NBEAL2 ABLIM3 BLOC1S6 EIF3C ST7L PRNP KLK7 DCLK1 PHLDB1 B4GALT6 VSIG10L PTTG1IP ANXA2 MYO10 CCDC146 HBEGF MOB3A RSKR KCNE4 OR56A4 UBD TOMM34 KIAA1328 KRT13 KRT23 GDA PACSIN2 KIAA0753 ADAMTS9 TBC1D8B FGF2 SNX32 CYSLTR1 ODAD2 MAOB GAREM1 OR1A1 CCDC9B NDST2 FSBP CLIC4 FSTL1 TUBA1A WNT11 RFXANK ATP11A SPRY4 PHPT1 CHKA RPS6KA1 SLC4A11 GPT2 SUGP2 BCL2L1 PKP2 KLK13 PMAIP1 SPINK9 ADAM9 LIMK2 CEMIP PDLIM2 FN1 CCND2 TRNT1 ROBO2 SIPA1L2 YTHDC2 LAMA3 YAP1 RUMY2 IDS TECPR1 TGFBR2 LRRFIP1 KRT7 MTHFD2 MATCAP1 KLF7 ADK SUMF2 PRDM1 GALNT10 ZNF283 KCTD13 BRDT XRCC4 COL4A2 TMEM45A NBPF12 KLK6 NUP98 COG8 IZUMO2 PROZ ATF4 MYOF GSG1 NARS1 ANKS3 MAN2B1 REEP3 PARP12 AHNAK2 SENP5 TNFRSF10D WDPCP EXTL3 ADAM19 MDM2 ASNS SMAD4 ZNF814 MRNIP ADGRA3 TSEN15 ZNF605 RNF32 POMGNT1 CCPG1 NEDD4 ERVW-1 MELTF WDR11 COL4A1 IQCF3 SLC6A9 WIPF1 ANKRD18B DPP9 SHKBP1 ZNG1F TFPI2 CERS5 TAPT1 DLG1 SMAD7 ANXA5 TINAGL1 LYPLAL1 PREP ANKLE2 SCG2 PLXNB1 EMC9 DRAM1 SLC1A5 AKAP7 ARHGEF10 FSTL3 PATJ TRIM37 IL20RB LYPLA1 AJUBA SEMA7A ST3GAL3 COQ6 OGT RASGRF2 MORC3 BLOC1S2 IGSF5 NAIP LIF PYCR1 MMP7 NECTIN2 EIF2S3 S100A10 SRGAP3 HKDC1 SERPINA1 ZNF217 PLCG1 MILR1 MOSMO SFXN4 UBE2G2 MOB2 TADA2A TBC1D32 SFT2D1 PTGFRN FGF1 MAP3K12 MRPS25 ARMC10 CDKN2B TATDN1 COMT HMGXB3 CARS1 CMTM1 RNF207 ARHGAP22 CCN2 CACNA2D1 CCND1 RGPD5 DNAJA3 RBM20 SLC2A1 NPIPB4 YIPF4 ZBTB20 AGO2 NUMBL SMCHD1 TGFB2 NPIPB13 CMTM3 NECTIN1 IL1RAP RNF19A RPL21 ANKRD10 EGR1 IGFBP6 HOXA5 DOCK5 FGF20 MST1R SALL4 OR9H1 CHD8 STPG1 ANKRD11 SLC26A9 MED13L DKK1 APOL4 OMG FRAS1 NNMT FAM3C AMIGO2 GARRE1 SLC38A2 SENP6 PON3 XPOT METTL22 SLC19A1 IFNGR2 RGPD6 CD4 PRELID3A TACSTD2 RINT1 VCAN LARS1 JAG1 DUSP6 NEDD9 FLNB CLIP4 SPRTN GLDC SMG7 C1orf216 TRIM16 ITGA1 RASAL1 GDPD1 SLC9B1 CSAD CALB2 INPP4B GGCX FERMT1 STK17A ATP9B SPIRE1 UBASH3B LAMB1 MED15 ARHGAP18 SEC14L2 SERPINB6 BICD1 PCK2 LTO1 TRIM33 TAF2 NMNAT3 SMURF2 ARAP2 CENATAC PDLIM4 ZDHHC23 ZBTB38 WDR27 NPHP3 OCIAD2 SMAD3 SGK3 NOTCH3 INO80C FHL2 LAMA4 GIGYF2 NTRK2 MOCOS CD59 OR4F17

Column: mmc3.xlsx-Sheet1-Unnamed_2
Caption: down- or up-regulated in fetal and adult enteroids treated with DBZ (control versus DBZ; **Table S2**)  Table S2. Differential gene expression
Genes (913): RHBDF1 MAP2K6 CEP250 RNF216 TTK NASP SPATS2 STXBP1 IZUMO1 PRIMPOL NME1 PHACTR4 TMSB10 SGSM2 ETV5 RPL36A-HNRNPH2 TCOF1 NBPF19 ANKRD17 ORC2 POGLUT1 PLPPR2 ATG9A STK40 WDR62 STC2 SDCCAG8 SAFB TTC13 WNT10A BICD1 PTMS COXFA4L2 PLRG1 EEPD1 CEMP1 TENT4A CASC3 MCM7 G0S2 PIGL MRPL20 PAAF1 PRSS1 BRIP1 MDFI TRPC6 XRCC2 PLCD4 POLR3H PAXX PPP2R3B SLFNL1 RTF2 SKIC8 BUB1B CNIH2 ABTB3 RHOV NOAZFP DCAF17 KATNBL1 BCAM FRMD5 ARL6IP4 H2AC14 LAMA3 NPIPB13 SORBS2 UTP23 MCM3 GSTM1 TAC4 FBXO10 CSAD RSL1D1 OSBPL10 LRRN1 RAD51B SPATA7 GTF2F2 KNTC1 ANKMY1 LGR5 CMSS1 CCDC61 IFT54 FAM193A ADAMTSL3 KMT5A MAGOH NSD2 H2BC11 IGFBP3 OR2V1 ZNF177 PROSER3 RSRC1 TPX2 ENC1 GABRP WWC3 PLXNA3 EVA1C NOTCH3 AMOTL2 PLEKHB1 PAK6 NKIRAS2 PPT1 DNAJC27 JADE2 CADM1 CHLSN IMPACT NOP53 PMAIP1 MAPK15 CELF4 TCEA2 THBS3 PARVB DMGDH VCAN PKMYT1 POLD1 MAST4 FNDC5 MYO19 C2orf81 CNN3 L2HGDH TBCE AARS1 HSF4 SUMO3 SUGP2 R3HDM1 NOLC1 TMTC4 MOSMO NARS1 DNMT1 VIM ATP13A2 SLC3A2 FAM193B HMMR ZC3H13 TERF2 DDX27 ELP2 KHDRBS3 ETS2 KLC2 MYH15 ZNF473 SLC28A3 OGT DDIT4 CAPRIN1 RFNG MPL NDC80 LIMK2 SSRP1 SLC2A1 POGLUT2 LARS1 NME5 MICU3 PARD3B GOLGA6L4 SEZ6L2 SEM1 DEK PDGFB ORC6 CABIN1 FLOT1 TMPRSS9 LBH M1AP MAK16 FYN BTBD3 AURKB PELP1 STC1 DUS4L ZSCAN5A METTL8 ACTN1 INPP5B BTNL9 NPAT HMGA2 ZFYVE19 UBASH3B ING5 HMGB2 URB1 TP53 FSTL3 EIF5A2 ADAM15 ITIH4 DNAJB6 FKBP4 GRAMD1A DAXX DDX54 YBX2 CGAS LUC7L PBX3 CIP2A LRP8 PASK SLC7A5 MICAL3 DARS1 COPRS PDE5A DZIP1L IGF1R SRSF11 EPHB6 AQP7 SCT MEIS2 PWP2 RUMY4 CCNY NKD1 CTTN NOS3 CFTR ACTL6A CEP152 NUBPL DOCK5 ARHGAP11A CPA6 GBA2 CNPY4 POU2F2 SLC16A8 TCF7L1 DEPDC5 ZNF169 GINS1 PDGFRA ADAMTS6 NLE1 TPM2 H2AC7 MSH5 THOC2 ETFRF1 PAXBP1 FNBP4 CCNB2 IER3 IARS1 H2AC8 OLFM4 TBC1D16 ABCB11 FLNA NGRN ASNS SYNPR NAPSA RCCD1 ALDH1L2 NOP2 ZNF546 GADD45B RYK KANK1 ARHGEF15 ODF2 CNTRL NEBL GTPBP2 EIF4EBP1 SOX6 TTYH1 NELFE CTPS1 RIBC2 NRSN1 MKI67 KATNA1 RPUSD3 MMP1 HOMER1 LMCD1 PSMC3 PPP2R2B ORC3 SUPT5H FTSJ1 GATB XRCC3 TRAF2 EDN1 C1QBP RIMS2 SLC2A3 GOLGA8B SEC16B CORO7-PAM16 PRDM7 SPC25 FOXM1 LIPG TTC17 MAP2 STRA6 IMPDH1 CAD RCSD1 PYCR1 PDCD11 STAG3 ZNF532 MLLT10 UBTF CMC2 FUBP1 PUS7 SLC26A6 DTX2 NAA40 OR9H1 CLN3 COL4A2 PNISR CHAF1B RFX5 ARHGEF39 RANBP1 CDC45 NOL9 SERINC4 CHD4 DNAJC17 NSRP1 TCEAL4 SFSWAP CIAO3 CCNE1 TSPAN2 CLPTM1L SMPX WDR90 SERPINA3 PRR5L RPL36 RECQL4 NRGN CCNA1 ALDH7A1 OBSCN KIAA0040 RCC2 PRKRIP1 FBF1 FAM169A ADAT2 EHF SHMT2 BORCS8-MEF2B RAD18 EZH2 COLGALT2 ZCCHC8 ACAT1 POLR3GL NSMAF SVIL MALT1 UQCC2 BEX2 SYNE2 NPM2 CDC37 PSAT1 ILF2 ODAM ENTR1 SNRPD1 RTTN GSAP SMYD3 CALB2 PHF21A CHD3 AXL IGSF10 CLK4 HJURP MELTF DBN1 SRGAP2 TMEM254 ST3GAL4 GINS4 RBM28 VPS33A NOB1 ARHGAP44 PROX1 PRR5-ARHGAP8 RPS6KA2 CDCA7 PLEKHN1 ENG ULK1 UROS KIF21B NAT10 SRGAP1 DDIT3 PFKM CTH ARHGEF1 SLTM PTPRG PYGB PDCD5 EGFL8 STMN1 TMCO6 DCLRE1C CLCN4 NOM1 CTSB PPARGC1A PTPN20 HKDC1 ZRSR2 UBXN1 CIT ITFG2 FFAR2 CCDC34 EPHB3 MAP1B GCFC2 RABGAP1 MCM10 BARX2 MTA1 SMG1 PSIP1 DENND4B SMG9 SEMA7A KDM6B PRPSAP1 GOLGA8A TNS4 PHC2 TASOR2 ALDH4A1 SAT1 RERE VEGFA BACE2 EVA1A PRPF3 CDK2 BUD23 DHODH RSF1 MAGOHB KRT17 SERPINB10 ZBTB49 NOC2L CEP41 KNOP1 CCDC170 CPS1 RPS6KB1 CRISPLD2 CCDC102A FAM133B KRTCAP3 SMURF2 DMPK CETN3 PTCD2 NUP205 HSPE1-MOB4 TRAPPC11 SLC25A29 ZNF589 POLR3E H2BC13 PAQR4 YBX3 TAGLN3 NUP88 FAM81A SPAG7 ANAPC1 TBCA TRIM46 NFE2L1 ATAD3A RPL31 HINFP CSPP1 PHGDH FKRP GET1 TMX3 PMFBP1 GATAD2A MRPS2 AKAP12 CHRM3 RPGRIP1L NIN DDX11 ST6GAL1 SCARA3 ESYT1 PALD1 DUSP6 COL13A1 MYEOV HELLS ATF3 EPB41L4A PM20D1 LY6G5C C2CD3 ZNF84 CIBAR1 PXYLP1 AXIN2 ANKRD13D CENPK MED24 FUNDC2 MYO10 CIZ1 IQGAP3 PLPP5 MYBBP1A DNAJC4 ANKH CHCHD6 PDPK1 TTC19 NDUFAF2 GLDC PELI3 FERMT1 SET FAM111A YPEL4 RBP1 H3C12 SENP8 HOMER2 TRAF5 HNRNPA3 TUT4 LAMA5 SRRM2 CHFR DNMT3A TAF15 ARHGEF10 COL7A1 USP36 CLK1 GARNL3 TBL1X TRAP1 REXO5 FOXRED1 REXO2 KXD1 TNS3 CENPU ATAD2 POLQ INO80B TESC ECE1 TSEN15 KLK6 COL16A1 ZNF554 GNPAT CA1 CARS1 CCDC88A RBCK1 BCL7A FBXW7 TGFBI LPAR2 DNAL4 PPP1R26 ATG16L2 ZNF544 WDR74 CABP4 SRSF10 NPIPA1 MRI1 KIF9 CDH13 MAPDA EML6 TCHP TLK2 ATP2B4 UTP4 MTHFD1 EPB41L2 CENPF RARRES1 MEAF6 ARMC10 ZRANB3 ACIN1 EME2 H1-5 MAP3K10 ABCE1 LYRM4 SECISBP2L ZCCHC4 ANKRD11 NPM1 TSPAN4 NOC3L ADAM19 IFRD1 MYL10 GBGT1 GPT2 MRPL3 LYAR RBM5 SAFB2 KIF20B MAP4K4 DHTKD1 RIPOR1 CPSF7 S100A2 MAN2A2 GRB10 ATAD5 DDX39A ITGA1 CCDC40 ALG14 PFDN2 TCF7 THOC3 TBCD CACNA1F UBE2C CHAF1A ZFP36L1 ANKRD18A NUP93 SLCO1B3 MTHFD1L NIM1K DNPEP AASDH CCDC57 ICOSLG ATP5MC1 SMC2 MS4A4E NPIPB5 LAMB1 PMEPA1 MND1 PKDCC SLC38A11 TCERG1 ST18 CSTF3 POU2F1 ST20-MTHFS BRCA2 YARS1 C21orf58 UPF3B HIGD1C IMPDH2 METTL2A NUTM2D ARGLU1 S100PBP ARNT2 PMS1 SAMD1 CC2D2A C11orf68 AHNAK2 SH2D2A PTK7 LRRC39 KRTAP5-11 NEK2 RNASE1 PDS5B LCA5 KIF18B JMJD7 METAP2 FLI1 PDE2A GTF2A2 GIT1 H2AC21 FOXP4 LEMD1 TRMT11 TMEM219 RIC8A TUBE1 MTHFD2 UPF1 FAF1 RBM6 ARHGEF19 EHBP1 PACS2 AGER RRP1 AUTS2 GRIN1 ZC3H12A PYGL SS18L1 WNK2 CRYAB MSH6 POMZP3 ERCC6 SMOC1 RAD51AP1 SPDYE3 CES3 MAP3K12 NTRK2 LONP1 ABCF1 MYEF2 HDDC2 PPFIBP1 VARS2 HNRNPDL DNAH6 PTPN23 DNTTIP1 RHOBTB3 GRPEL2 KRT6A PPIG NPIPB12 AP1S2 SCUBE2 DKC1 MAP7D1 TRIM28 DHX38 CCNH FGD3 MMP7 IRF3 CD52 FCSK ITPRIP CD2BP2 PNPT1 THOP1 CEP170 CYB561A3 DHX35 ERVW-1 HIP1R ZKSCAN1 FANCI MEX3A ISY1-RAB43 RHBDD1 C3 CCDC33 SH2D6 TGIF2 TGFB1 ANP32B PARVA MPHOSPH9 PCK2 DSCC1 EIF2B5 UTP18 SRSF1 CAMK2N1 STRN4 NTSR1 BAZ2A NLN YJEFN3 ANKRD1 THOC1 OSR1 STK38L SLC25A27 RSKR UCK2 MMP11 ZSWIM9 CCDC9B P3H1 THAP6 AP3M2 ADGRG1 CBX1 MFAP5 AKT3 SCGB3A2 ERCC1 KDM5C NUTM2A ZMIZ2 CKAP5 PAWR XPO5 PTPN18 ANKRD46 GSTM4 RANBP17 CKS1B DGKD PARD3 HRG ARIH2 SPC24 IL3RA ACAP1 TMEM63A TCP10L DRG2 CERS4 POLR3D BRD9 KIF27 LOC102724023 RAD54L BCL11A JAK1 CDRT15 CLASRP PDLIM7 AQP5 PIBF1 ATM NBPF9 ABHD14A TEKT5 SLC26A9 TMPO PPP5C SLC43A1 SETD5 FKBP8 GPN3 RNF126 NDUFB8 PLCG1 RNF43 HAL LRRC37B CENATAC ZNF780B RFWD3 CCDC14 SNRPD2 CERCAM RPL35 TMEM95 CD177 SFPQ PHF10 EPHA10 SLC9A3 ZNG1A PUS1 TMEM231 WDR6 PDE10A INTS1 NOP56 ATXN2

Column: mmc3.xlsx-Sheet1-Unnamed_3
Caption: down- or up-regulated in fetal and adult enteroids treated with DBZ (control versus DBZ; **Table S2**)  Table S2. Differential gene expression
Genes (962): ENO3 RBPJ LCAT ZNF385A USP28 PLRG1 SLC39A8 PIMREG CCNB2 UBXN1 RDM1 LAP3 SDCCAG8 POLG CKS1B SSRP1 IGSF6 GSG1 MICU3 EPB41L2 ADGRA3 SERTAD4 KLRK1 MIER1 FYTTD1 PTPRG TUBGCP4 NEDD9 SART3 LPGAT1 CHRM3 MAP1B CEP295NL TCF7 PAIP2 IFT38 VIM ABCC1 CBX5 TP53BP2 TBXAS1 CHD3 H2BC11 KMT2D ME2 SMAD3 EWSR1 NEIL1 KIF11 RNF216 CDC7 CEP112 PREP MID1 H2AC17 TLR5 RGS5 PPARGC1A AAAS RPP30 KRT6B ECH1 UBE2G2 PRC1 STX1A H3-7 UBA5 USP24 HMGXB4 GLIS3 RRM2 MTOR MUC6 TIPIN STMN1 MYO9A POFUT4 ANKRD11 EHMT2 THAP5 COG7 GPR146 EVA1C RACGAP1 PSMD2 ZFP90 UBAP2L DCBLD1 MYLIP SH2D4A NPIPA1 CHAF1A CCDC74A TNS4 CAPRIN2 REXO5 CUL3 MTAP NFIA ZNF484 TOGARAM1 TESMIN CCDC66 C4orf36 FARP1 GOLGA8A YEATS2 OR5AS1 C8orf74 PHF10 DDX17 SNRPA1 TPX2 POMT2 TASOR2 CPT1B MTA2 TCF7L2 ACYP2 EEF1AKMT1 WDR11 DMD RBM26 BUB1B COA8 CFAP298 CDR2 ATG16L1 NASP ZG16B ZNF780A ANKRD17 UBR4 WDR19 PPP1R10 VCP ZNF589 PBX3 PITPNB HMGA2 MAP3K1 RBM6 MIA3 PPP5C AQP2 METAP2 RBM28 CYP19A1 ARHGEF33 PRRC2B ACAT1 MCCC2 SPATS2 DCAF13 RBM33 NMNAT3 HS3ST5 DDX6 MCM2 PALM2AKAP2 PILRA ARL14EP DUS4L SPDYE2B EHBP1 DZIP1L SREK1 EPN3 CMTM2 SKIL SLC25A27 ZFHX3 LRIG2 ABCE1 SMOC2 SHANK1 GSAP TCF12 RFC3 IKBIP ST3GAL4 ASXL1 FREM2 FAM107B TACC1 ZBTB49 FANCI SON RPGR SLC38A11 LMF1 ZKSCAN1 ST3GAL3 RAI14 OLFM4 SAMHD1 PPFIA1 ORC3 MELK SCAF8 H1-3 MCM3 LIMK2 KIF18A CYB561A3 LMNB2 SMARCD3 SFSWAP MMP25 PRPF40A CFAP54 PLEKHS1 MAP4K4 TACC3 WDHD1 NPIPB5 AQP5 SECISBP2L EMB VPS45 VRK2 ZNF496 SLC8A1 HOOK3 MYO1B SNX31 ATM CCT7 PALB2 KIF21A CENPH CABP4 RNASEH2A CKMT2 TTI1 FBL PDLIM4 POLR2J3 SMOC1 RBM25 PIEZO1 H3C3 VEZT MTREX GNL2 UTP4 ANKFY1 PMS1 AP1S2 CAPN7 PDE10A CD37 RFC2 FKRP CCDC200 SPG7 CDCA7 SPACA6 CRLF3 PTPN14 UQCC1 STX2 CTBP2 HILPDA PI4KA GNB1 PTH2R SORBS2 GINS4 ANKRD12 PPP1R13L FABP5 CYB5R2 HMGB2 NIF3L1 PNN GOLGA8N ARHGAP11B IVNS1ABP TUT4 ATP5MF MAP3K20 SHANK2 EPHB6 OSBPL10 SALL4 ATXN3 SDR39U1 ITPR2 UTP20 ZNF367 MMP7 ZCCHC4 ATAD5 CLK1 FGD3 TRPV6 DCUN1D2 PDGFB PMEPA1 GABRP SEMA7A CCDC88A WRN CACNA2D1 LGR5 NAA10 SOAT1 H3C1 SFPQ CCDC57 RASA2 SOD2 ZNF10 SYNE2 BBS1 KAT2B C1QTNF6 ENO2 DNMT1 TIRAP EFNA5 QTGAL RPS6KL1 BTG3 ARL4AP5 PBK PRKDC MNAT1 BLOC1S6 HNRNPA3 CEP85 TNXB COPS3 PIP5K1A SF1 CDKL1 MSI2 TAF6 CNTRL SLC12A2 STAMBPL1 AGTPBP1 FAM111B LUC7L SNRPA PPP1R18 CLSPN SYNPR ARIH2 MYOM3 PSIP1 SEC22C CRAMP1 CXCR4 ADAMTS6 NOP2 JUN PRSS23 TRAIP NUSAP1 TRIP13 TAF2 SLC6A6 SLC28A3 LARP1 RPL21 TTF2 PIK3R1 SMTN PROM1 LRRC37A3 PSME4 ESCO2 SERF1A CENPU HSP90AA1 SMARCA1 ENAH IER3 TVP23C BARX2 STK38L LAMA2 FGF1 REL LMCD1 SIRT5 TCERG1 ING5 ARG2 CACNG6 CATSPER2 KBTBD3 HNRNPA1L2 KNTC1 PHF20 EMSY TEAD2 TLE3 ADSL BAZ2A TFIP11 LONP1 MSX2 ZNG1E HSP90AB1 COL4A2 INPPL1 POU6F2 NEK3 GOLGA1 SERPINB10 BHLHA15 USP34 USP4 MAP4K5 EHF GARNL3 LIAT1 CTHRC1 CENPF DSE GTF2IRD2B DBF4 MAP2K1 EARS2 ZRSR2 OR4F17 TOP2A POLA2 SLC25A17 NAP1L1 IFNAR2 MRPL24 PDLIM7 POU1F1 H2BC13 ADCY3 AXIN2 VCAN PPRC1 ZNF519 ARHGAP8 APBB2 NPM2 PDE4DIP ATXN2 EPHB2 CASC3 CEMIP SIRT2 FKBP7 EFTUD2 APP FKTN POLD3 R3HDM1 BUB1 PKM TOX4 POLR3D SPC25 C2CD3 ASCL2 TAC4 CKAP5 CCDC40 COLGALT2 RAD54B PRPS1 MFAP5 POM121C XPO5 DGLUCY TRMO NAV2 AGER IPO9 PDZD2 CEP170 ABTB3 WDR72 PRIMPOL MAGOHB CLDN2 REV1 PIK3AP1 RAB3IP CEP41 GPSM2 SETD5 ZMIZ2 NIM1K FBXW10B PLA2G4A TUBA1B MT1X ANKRD18A NUP214 RUNX1 HS3ST2 LIPG CD44 AP3M2 H3C7 PKP4 MAGED2 OSBPL2 SMARCA5 PLCB4 AKNA PDCL SEMA4A WDR73 LRIG1 AVIL GAD1 IFFO2 ARHGAP24 RRM1 NPHP3 GOLGA8O SNX11 ACTL6A CDC45 CDK1 MECR UQCC2 H2BC5 CCDC14 LAMC1 ZMYM6 ETS2 AK5 H1-2 ZC3H8 YLPM1 SLFN13 ERMARD RSRC1 MCM5 SPP2 CYSLTR1 CCSER2 GGH PIGK KLHL23 GPRC5D KLC1 COA1 DENND4B PARP8 MCM7 TCTN2 TMEM45A CNOT7 PRMT7 MSN SESN3 CIBAR1 HELLS DMPK EDN1 CCND2 ACSM2B KLHL3 KIFC3 NPY4R ELMOD3 DNAH14 MKI67 DRD4 BRD9 ARHGAP22 RBM5 PRIM1 SKIC3 MAJIN TNFRSF6B LAMB1 IPO5 H2AC14 CALU ZNF726 ERC1 EAF2 POLR2J2 EXOSC7 ABL2 CCP110 KRT17 CACNB3 WNK2 DENND6A TRAF5 ARG1 NUP107 ARHGAP11A DDX11 MCM6 PDZD9 SERPINA3 RSKR POLE TMPRSS2 LBH SLC2A1 ANKRD18B ARID3B SCARA3 SMARCD2 FAM193B GOT2 GEMIN2 BAX EEF1E1 CHMP3 DMKN KIF23 SPATA24 TYMS TNS3 TTC27 MLLT6 NKD1 ZNF605 TBC1D4 CADM1 NCALD UQCRC2 DTX3 KREMEN1 PLK2 COG1 NEDD4L UIMC1 IGFBP3 LRP8 SRRM1 CLSTN3 SGSM2 TUBGCP5 ARHGEF19 TNRC6A NAA60 SEC31B CCT2 SVIL H4C4 SUPT5H SERINC4 EEPD1 NPLOC4 EME1 HDGFL3 GAMT ATF3 SNCAIP ITIH4 PCNX4 SRSF11 FOXM1 NR4A1 PPFIBP1 FYN MED15 CPSF4 ARFGAP1 DNAAF4 NEMF ANKRD10 EHMT1 RBM12B EPN2 CFAP20 VPS53 ZNF561 TTLL10 MPRIP BLM H3C12 FNDC3B PNPT1 ERICH2 SLC26A9 SERPINE3 RBP1 FSIP2 PRICKLE3 HSPA9 FRMD5 CPVL MYL10 MAST4 ANLN RAD50 DENND2B UBE2Q2 GPR141 RND1 FRMD4B NFAT5 STC1 PADI1 CSTF3 TNRC18 PLEKHG1 TCEA2 PLEKHH2 CAD BMI1 GPR19 SLCO4A1 CNN3 DOCK4 RTKN PDK4 THBS1 TP53BP1 PUS7 NEBL VPS4A RAD51AP1 MEP1B RBL1 PRMT1 RABGEF1 PON2 PRKAB1 MALT1 GNPAT FSTL1 TOMM34 MELTF RAD51C ZNF532 CD6 H2AC19 EPB41L4A APEX2 RUFY1 CCDC138 UHRF1 SPC24 DYNC2I1 PRPS2 RHOB GAB2 ASH2L TMPO MRPL13 SH3TC2 C3orf52 RPL36A H2BC18 DDX19A FERRY3 CEP83 ANAPC1 H2AC21 SLC25A12 MLEC DNAJC8 OSBPL3 OR9H1 RAD23A HSPA4L RAB6A XRCC6 KLK6 AKAP12 YJEFN3 KIF22 STARD13 ACTN1 TRDMT1 MALSU1 EIF3D H2AC20 PDHA1 RBAK-RBAKDN U2AF1 ITGAL ZBTB20 SUPT6H FN3K ECT2 ANAPC7 NPPA SMPD4 TMEM87A TERB1 BTBD16 HIP1 PVRIG LRMDA SAFB CIT FRYL STIP1 TAF15 CCNB1 MYO19 FAM76B H2AC8 SEC16B PTK7 LMNB1 DLGAP5 SNX25 FRMD6 PIAS4 MED21 NME4 GADD45A PRPF3 CPLANE2 CEP164 MORC4 CKAP2L USP13 TRIM24 STXBP1 TTC12 TBC1D8B SNRNP25 NKTR SACK1D HNRNPH1 PHC1 OBSL1 CASZ1 EIF2A CABIN1 ABHD6 SYN3 AOPEP CHEK1 TESC ANKRD1 SRRM2 COBLL1 RHBDD3 FGD6 LSM7 FUT9 B4GALT6 LUZP1 FMNL2 FERMT1 LYRM1 TRIM5 COPS7B KNOP1 SUPT16H PCM1 KIF26B LIMD1 KRABD3 CCNE2 PRELID3A ZNF333 SPINK9 STXBP6 ALMS1 ATR PLEKHB1 HPN APOL4 SAXO4 RASSF4 CDK6 KIAA1328 NOL8 B4GALNT4 GLDC CFTR SREBF1 YAF2 MYNN PHLDB2 SUCLG1 SFXN1 BMP4 RNF43 SYNGAP1 TMEM132A RHOH TSLIG3A AUNIP H1-5 BTN2A2 STAG1 CCDC82 CDH8 ANGPTL4 SH3PXD2B PPP1R9A DTYMK VPS26C HYOU1 COL13A1 ARMC9 TRA2B CWC25 RHOBTB3 MIA KDM3A HIF1AN TTK CCDC12 ZBTB32 CSK NARS1 ADK LRRN1 GIGYF2 SIPA1L2 CTDSPL2 BSDC1 KLHL5 VAV3 CCNA2 MECP2 RB1 SLC20A2 BBS5 PLEKHA5 AACS ACTR1A DTL TGFBI ODAM RTN4RL2 TTC21B ARHGEF10 MRPS2 FAR2 BRD4 RFWD3 NVL ITGA1 GNAO1 ZNF609 KNL1 ECM2 KLHDC9 SRPK2 HOMER2 PARVB NBEAL2 YAP1 CENPK NUDT6 SEC23IP ABLIM3 GALNT10 ACYP1 INPP4B ATAD3A DNA2
